Paper: PMC12632813
Gene lists read by software from the paper's tables and supplementary files (Rummagene). Names were converted to human gene symbols, whatever the organism studied; row order is not kept.

Column: NIHMS2120080-supplement-4.xlsx-Sheet1-Unnamed_2
Genes (684): CORO1A, DARS1, SF3B2, POP1, RPS28, RNH1, YWHAE, ILF3, AIMP1, FAM120A, SNRNP70, GCN1, ARHGEF1, HDGF, EXOSC10, TST, KPNA2, RPSA, DDX27, RPL7, TRNT1, RRBP1, NUP98, SLC25A5, EEFSEC, PURB, THUMPD1, LSM7, ANP32A, RPS12, PA2G4, SF1, SRSF4, NUDT21, PSPC1, NUDT16L1, PAIP1, CSTB, DIS3, RPL23, MANF, SART3, CDK11B, TES, GSPT1, NME1, SYNCRIP, GRWD1, EIF2A, EIF2S3, SNRPB2, RPP40, U2SURP, NAP1L4, FLNA, RPL28, RPS27A, PUS7, PRPF8, KRT18, RPL31, NXF1, FLNB, RPS19, PPP5C, CRKL, POP4, XPO1, SRRT, G3BP1, SMC1A, SMG1, HMGB1, PES1, RBM14, NCBP1, DENR, AGO1, CFAP20, EIF3E, CANX, NOL11, PUS1, ALDOA, ABCF1, ADD1, DUT, BOP1, RBMX, TRIM25, ACTN1, HSPE1, H1-5, RPL14, ASS1, EEF2, KHSRP, PCSK9, EXOSC6, EIF4B, PPP1CC, EIF4G2, MDH2, EIF5, NQO1, GRB7, PTBP1, FUBP3, U2AF2, EIF4A3, MYBBP1A, AHCYL1, RARS1, RPS26, RBM8A, RPL29, EPPK1, UBA52, LSM12, CNBP, SNRPD1, DHX8, RPL10A, DHX30, SF3A1, P4HB, AKAP8, PRKRA, HSP90B1, POLR2B, RANGAP1, USO1, PSMC1, PRP4K, CTNNA1, AHNAK, FUS, DDX42, CSDE1, TNPO1, MATR3, GTPBP1, EIF3I, STAT3, KARS1, RPL32, GANAB, HSP90AB1, TBL3, RPS15A, TPT1, RACK1, TFRC, UTP25, SNRPE, RANBP2, RPL13, FBL, RPL36, SRP9, SF3A3, RPS4X, EIF2AK2, RPL21, PEBP1, EIF5B, TOP2A, CPSF7, THOC1, EIF2S1, EEF1A1, ACTN4, RPL3, RPUSD2, SNRNP200, SNRPF, DBR1, UBE2O, MET, RNMT, DDX21, RRP12, SF3B3, DDX39A, DYNC1LI1, SRP68, DIAPH1, DDX1, YWHAZ, DKC1, WDR33, PRDX1, MYO18A, PPIE, QTRT2, GLRX3, RPL34, KHDRBS1, CAST, MYH9, SAFB, BTF3, DCPS, HUWE1, EIF3H, ERH, SSB, NELFCD, GRN, HMGB3, EFTUD2, THOC3, ENO1, C1QBP, FDPS, HMGA1, HNRNPC, LTA4H, HNRNPH2, AGO2, ZNF638, EXOSC4, NOL9, RPS6, MAGOH, MACF1, KDM1A, NUDT16, TIAL1, HNRNPDL, SRRM1, PELP1, SNRPB, LARP1, TSNAX, VCP, DDX17, DHX15, HSP90AA1, FSCN1, EXOSC3, KYAT3, NIP7, TUFM, HSPA9, RPL30, NOL6, ADAR, METTL1, DDX3X, IMMT, ZFR, ALYREF, PCID2, SF3B4, C11orf68, TPR, YWHAG, NSUN2, UTP20, TUBB4B, CCAR2, MARK2, LACTB2, SAP18, G3BP2, RPS27, TIMM50, PDIA4, PEF1, THOC7, MARS1, HNRNPD, RBM25, CWC22, PABPC4, LGALS3, TUBA1B, UBE2L3, CSTF3, RPS18, TCP1, CCT3, CPNE3, SUGT1, BZW1, RPL23A, TOP1, FKBP4, SRP14, RBM4, XRN2, MCTS1, EIF4G1, SNRPG, EIF4E, GRB2, CDC5L, PARK7, CNOT1, DNMT1, HEATR1, RAD21, SF3B6, WDR3, EXOSC8, SMN1, HLA-A, LSM6, PAPOLA, RAVER1, APEX1, APEH, HNRNPL, LSM3, SLPI, DHX16, CAPRIN1, NOC4L, RPL27, EIF3A, SRSF1, SLC16A3, TRIM21, PPME1, LONP1, CPSF2, FUBP1, XPO5, H4C1, STRBP, HSPD1, SRSF3, CS, HSD17B10, RPL18, HTATSF1, DHX36, CLUH, SSRP1, HARS1, RPS20, NPM1, PRPF31, HNRNPA2B1, CNOT7, PCBP2, API5, TRA2B, EZR, DDX39B, TSN, VIM, UCHL5, HMGB2, ANXA2, DDX23, EMG1, NMD3, RPS13, LRP1, RPS7, NOP2, ALDH18A1, SNU13, STAU1, BYSL, SKIC2, DDX19B, PLEC, EPRS1, SRSF6, YTHDF3, NOP10, CCT5, PRPF40A, UTP18, CHERP, EIF3C, POLR2A, LRRFIP1, HNRNPF, RNF20, ACAA2, METTL3, HNRNPAB, RPL15, RO60, DDX18, PRMT1, ZNF207, RNASET2, NUCKS1, RAN, SSBP1, DEK, ATP2A2, SLC3A2, SERPINH1, RPL13A, RPL35, FARSB, HDLBP, RPS8, DCD, PSMD4, RBBP7, RPS5, TRIM28, EXOSC7, SNRNP40, RPL37A, ARF1, RPL27A, HMGN2, DSP, TRAP1, TXN, DDX5, SUPT16H, RPL37, PRKDC, SND1, EIF3B, IGHMBP2, RPS11, PTPN1, IPO5, RPL11, TWF2, CRYZ, HDAC2, NUCLEOLIN, PIN4, AGFG1, WRAP53, LSM4, RPL38, RPL4, GOT2, PCBP1, DDX19A, RPS3A, EXOSC2, DDX6, HSPA8, STRAP, SNRPA1, EIF4E2, CPSF6, RIDA, DDX46, AQR, XPOT, RPS16, DYNC1H1, SUPT6H, UPF1, NHP2, TEP1, UPF2, NOP56, RPL26, CLTC, XRCC5, EWSR1, USP10, RPL36A, RPL18A, RTN4, NELFB, CCAR1, SBDS, MYH4, EIF4A2, ELAC2, XRCC6, ESRP1, RPS3, FASN, CSTF1, SRPK2, HNRNPA3, DTD1, RPL17, FKBP3, CPSF3, GAR1, JMJD7, AARS1, KPNB1, RPS9, RPL10, FARSA, MTREX, SFPQ, NONO, IARS1, RPS15, RPS10, LSM2, NCBP2, PURA, PUF60, H1-4, DNAJC2, PABPC1, LGALS1, HELZ2, AKAP1, EXOSC9, SHMT1, SF3B1, NOP58, RPL35A, SUPT5H, NAA15, CCT4, ETF1, BRIX1, EIF3G, PDCD4, PFN1, UBA1, IARS2, PUM3, MOV10, CARS1, TARS1, RTRAF, HNRNPK, RPS2, RPS14, LAS1L, NUDT5, ADK, ATXN2L, REPIN1, EIF3L, EIF1AX, EIF4A1, SERBP1, HSPB1, UTP3, NUDT4, SF3B5, ZC3H15, YBX1, NPM3, THOC6, RALY, TRMT6, NCOA5, CDC40, CARHSP1, MAPRE1, RPP30, SNRPD2, SUMO2, UBR5, RPL22, TRMT1, VIRMA, TARDBP, CNP, STIP1, SPTBN1, LUC7L2, RCC2, SNTB2, H1-2, KTN1, TSLIG3B, SMARCA4, RPL7A, FAM50A, RPS24, EIF3D, UBE2N, PRPF4, WDR43, RPS17, SRPK1, ANXA11, SF3A2, IMPDH1, CCT6A, SRP54, GOLGB1, SARS1, NAP1L1, DHX9, RPL24, SIN3A, PPIA, SNRPD3, RPL8, ZC3HAV1, RPS25, IGF2BP2, ILF2, RPLP0, S100A4, YARS1, UTP15, PKM, LRPPRC, HNRNPR, RBM39, CLNS1A, IMPDH2, FAU, CYFIP1, SRP72, RPL19, PDIA3, ELP1, PUM1, HNRNPUL2, ELAVL1, PPIB, HNRNPUL1, SNRPN, TRIP6, ELP3, ACO1, GEMIN5, LRRC59, ARCN1, GDI2, PARP1, RPL5, CSRP1, TBCA, SMARCE1, SRSF7, SUCLG1, RTCB, NOLC1, METAP2, CPSF1, RPL12, THOC2, HNRNPU, THOC5, MRTO4, RPL9, SEC23IP, RPL6, HNRNPM, CALR, BCCIP, EIF3K, S100A16, ATP5F1A, OAS3, TSLIG3A, RRP9, SUB1, HNRNPH1, RTCA, LRRC47, RAE1, EIF2S2, PSMA6, EIF5A, DAZAP1, IREB2, CSNK1E, NAT10, RSL1D1, UBE2I, PHF5A, ANXA7, WDR75, MCAT, RNPS1, HSPA1A, DHX29, RPS23, SRSF2, UTP4, HNRNPA1, RPN1

Column: NIHMS2120080-supplement-5.xlsx-Sheet1-Table_S4_Normalized_spectral_counts_mean_of_Supermere_proteins_present_in_each_supermere_condition_with_RNA-binding_proteins_highlighted
Genes (576): CUTC, RAN, NPM1, TFG, YWHAH, ARPC4, UBE2D3, CORO1C, C1RL, NAXE, GALNT7, PPIB, FLNA, RBBP7, PRKAR2A, PKM, XRCC5, PIR, DDX39B, CALR, B4GALT1, H4C1, DAG1, AK2, EPHA1, LCP1, ANXA2, EZR, TPP1, GAPDH, DLD, NUDT5, DNASE2, ME1, GSR, SEC23A, AIFM1, PSAP, TXN, SPTBN1, MAN1B1, EEF1A1, G6PD, EWSR1, CAT, RPN2, PRDX4, LMNB1, CTSZ, PGM2L1, ST14, PRRC1, IMPA1, DPP3, STIP1, CAPZA2, CAPG, PAFAH1B1, ADPGK, PDXK, NEU1, UBE2K, PSMA3, MAPRE1, GGCT, PGM3, CAP1, CEACAM1, GALNS, VBP1, CREG1, RO60, ACTN4, XPO1, PLS3, ACTB, NCR3LG1, OSBP, MACF1, SPTAN1, TPM4, SYNCRIP, SIL1, HSP90AA1, PGAM1, ILF2, PPIA, LIPA, GMPR2, MTAP, PLS1, PDIA3, COPA, TGFBI, BUB3, IDH1, ACTN1, ARHGDIA, KPNA4, KPNB1, GALNT1, NPEPPS, NECTIN3, COPE, CSTB, CACYBP, PFDN5, CPOX, KLK1, SEMA3A, MDH2, RPRD1B, FSTL3, MYH9, PLEC, LAMP1, NISCH, SNRPE, PSMD2, NANS, NRDC, WARS1, PCBD1, IAH1, GNS, TIMP1, SIAE, HDHD2, EEF2, CAPN1, PGLS, HSP90B1, SET, AKR1A1, PRDX6, AZGP1, GLOD4, SF3B3, NAGA, FGFR4, HPRT1, LGALS3BP, COCH, CYRIB, PCBP1, NUDCD1, HDGF, SORD, RNASE1, ADSS2, EIF4G1, RAC1, ENO1, LTA4H, HADH, GARS1, EPHB3, TIMM13, DSC2, HEXB, TLN1, PAFAH1B3, APLP2, LMAN2, NIBAN2, TAGLN2, PLA2G15, PURA, GNPDA2, FKBP10, NECTIN2, SERPINB6, AP1G1, NT5DC1, ARSA, IPO9, NAGK, GOT2, PYGB, RBBP4, SELENBP1, FABP1, TUBA1C, GLG1, LSM2, GAA, DTD1, B2M, VCL, CDH17, ALAD, SNRPD1, LGMN, PPP1R7, ASS1, AHSA1, EIF4G2, PSME2, TUBB, PLOD3, PURB, ERBB2, DDAH2, BLMH, PSME1, NAMPT, RPS12, HSP90AB1, PEPD, KRT19, FUCA2, MDK, PGK1, ELAVL1, FLNB, WDR1, TALDO1, ASAH1, HSPA4, ERP44, G3BP1, PTK7, H6PD, FTO, ENOPH1, CTSD, ACTC1, GGH, SEC23B, ARPC2, DPP7, HSPE1, IPO5, KRT1, AGA, LAP3, GRN, PLAUR, SGSH, NHLRC3, SPINT1, ATIC, UGP2, PLPBP, HNRNPK, LY75, SEC24C, ISOC2, MANBA, UBE2N, GLB1, ALDH1A1, LDHA, CEACAM5, MYL6, AHCY, SDHA, PRMT1, SGTA, LMNA, CSTF3, ERO1A, AGRN, XRCC6, CNDP2, TSNAX, EGFR, UBE2I, LDHB, HNRNPA2B1, IDE, AKR1C3, GNPTG, GLA, ALDOC, GALNT2, QSOX2, MDH1, PYGL, JMJD7, BCAM, KLK6, C1QBP, EXT1, KRT18, CPPED1, CTSC, PPP2R1A, ACTR3, ADAM10, PPP1CA, PDIA4, PAM, GSTP1, TPT1, RPIA, TSN, ETF1, IQGAP1, GLO1, PPP2CA, PREP, TNPO3, GALNT6, HK1, SERPINB1, S100A4, CFB, CLSTN3, SERPINF1, PICALM, MAN2B1, ACAT2, HEXA, PVR, RCC2, PDIA6, OTUB1, DDAH1, SMS, EPHB4, TXNRD1, COPB2, RANBP3, PGD, DSG2, EEF1D, GALM, YWHAZ, TGFBR3, GANAB, DCPS, P4HB, ACTR2, UBE2V1, ALDOA, ERAP2, PLTP, APP, NLN, PRKCSH, MAT2A, ILF3, RBM8A, ADGRL1, QARS1, CLIC1, SOD1, PTPN11, GPC1, IFI30, UGDH, SLC3A2, PLBD2, SUPT16H, IPO7, YWHAG, VPS26A, ADD1, PTPRF, ARPC1B, CAPNS1, LMNB2, CTSH, CFL1, MINPP1, DDR1, CTSA, GSN, HNRNPD, TP53I3, GOT1, SFN, PNP, SEMA4B, SNRPD2, RPLP0, CRELD2, PLCB3, AIMP1, HSPA8, ITGB4, ANP32B, UGGT1, PSMA2, NAGLU, TINAGL1, ERBB3, PSMA7, RRM2, GALNT12, LTBP4, PLXNB2, CEACAM6, PRDX1, TKT, CXCL16, PPP6R3, SERPINE2, FNTA, PABPC1, FKBP1A, TXNRD2, PDCD10, PFAS, PRSS8, POFUT1, PAICS, CAPZA1, GPI, BCAT2, CCT4, EFNB1, HSPA5, EXTL2, PRDX2, GDI1, ACY1, PLOD1, CTSB, RNPEP, GUSB, TIPRL, HSPA1A, NCSTN, MGAT5, GFUS, YWHAQ, B4GALT5, MAN2A1, CAND1, EFHD2, CADM4, PEBP1, PFN1, ECH1, UROD, ECI1, FAH, PRSS22, NUDC, RNASET2, GSTO1, EIF5A, CS, PPT1, ANP32A, ISOC1, PAIP1, CANT1, CAPZB, TWF2, PSAT1, DLG1, CDCP1, TXNDC17, RARS1, NUTF2, ERAP1, EPDR1, KRT10, PSMD6, S100A6, YWHAE, PRCP, UBE2L3, CSE1L, PSMB3, THUMPD1, GNPDA1, DNAJC8, EML2, GDA, NUCLEOLIN, DDB1, PPME1, S100P, CD44, PPP2R2A, PSMB1, LGALS3, FNTB, PSMA6, SNRPD3, CST3, CRYZ, GDI2, PTBP1, SEPHS1, ACO1, HSPBP1, XPNPEP1, CKB, GPHN, PGM2, RNH1, MSLN, PDCD6IP, DPYSL2, NSFL1C, LAMP2, B4GAT1, IDUA, NIF3L1, ADPRS, PRDX5, HSPG2, OLA1, EPHB2, KRT8, PTPA, CLSTN1, SOD2, BTD, STC2, FUCA1, SERPINA1, REXO2, RPL10A, API5, AP2B1, APEX1, NAA25, SSB, UBA1, TXNDC5, YWHAB, CYCS, UBA3, ECM1, S100A11, GBE1, CAD, PSMA4, HNRNPA1, GALNT10, QSOX1, TPI1, PRKACA, TUBA1B, ATRN, HMGB2, HMGB1, NME1, CLSTN2, GSS, FASN, NME2, PPP5C, HMGCS1, USP14, PRDX3, LANCL2, EPHA2, CAB39, G3BP2, CASP3, PTPRK, NIPSNAP3A, SEMA4D, APEH, ERP29, THOP1, LAMA5, SUB1, MET, ENO2, FKBP4, SCRN1, ASL, ANXA3, CALM1, EEF1G, GCLC, MELTF, PCSK9
